Paper: PMC9502341
Source: Rummagene, which extracts columns of genes from supplementary tables. Genes are given as human symbols even where the study used another organism, and not in the table's order.

Column: viruses-14-01930.nxml--
Caption: considered [34]. In this study, 17 different features are used which are listed in **Table 3**  List of statistical features extracted from sensor reading that was used to train test machine learning algorithms (ABC, DTC, MLPC, and SVC)F0F1F2F3F4F5F6F7F8
Genes (6): ATP5PF, F8, F7, F2, F5, F3
